Source: Rummagene, which extracts columns of genes from supplementary tables. Genes are given as human symbols even where the study used another organism, and not in the table's order.

Genes (535): ABHD3, ABI1, ACAD10, ACADVL, ACO1, ACSL4, ADAM23, ADNP, ADNP2, ADPRM, AGBL5, AGL, AKAP13, AKT1, ALDH1L2, ALG11, ALMS1, ALPK2, ALX1, ANGEL1, ANKH, ANKLE2, ANKRD11, ANKRD13A, ANKS1A, ANO5, AP2S1, APBB2, APOL2, APPL2, ARHGAP26, ARHGEF26, ARRDC1, ASTN2, ATAD5, ATP6V0A1, ATP6V0A2, ATPSCKMT, B4GALT7, BABAM1, BARD1, BATF3, BBIP1, BBOF1, BCAP29, BCLAF3, BFSP1, BICD1, BMAL2, BMP1, BMP8A, BRD1, BRF1, BTN2A1, BTN3A3, C14orf93, C1QTNF1, C2CD5, CACFD1, CACNA1H, CALCOCO1, CALD1, CALM2, CASK, CASP10, CASP8, CC2D2A, CCL5, CD40, CD44, CD47, CDK10, CDKN2C, CENPK, CEP68, CEP78, CEP95, CHD3, CHMP2A, CIMAP1B, CIP2A, CLCC1, CNNM1, CNOT12, CNTNAP1, CNTNAP3, COG1, COL4A5, COL4A6, COX20, CREM, CROT, CSNK1D, CSRNP1, CTNNBIP1, CTNS, CTSH, CXCL1, CXCL2, CXCL3, CXXC5, CYP24A1, CYP4F3, CYRIB, DCAKD, DCDC2, DCLRE1A, DDIT3, DDX46, DDX60, DDX60L, DECR2, DEF8, DENND3, DGLUCY, DHX34, DLG1, DMAC2, DMTF1, DNM1, DOCK9, DRC3, DTWD1, EEF1B2, EEF1D, EHF, EIF4E2, EIF4G1, ELF2, ELP5, ENO3, ENOSF1, EOGT, EPB41, ERAP1, ERRFI1, EWSR1, EXOC3, EXOC7, EXOSC9, FAAP100, FAM111A, FAM120B, FAM13B, FAM149B1, FAM185A, FANCA, FANCL, FARP2, FAS, FASTKD2, FBF1, FBLIM1, FBXL12, FBXL4, FBXO31, FBXW4, FBXW5, FBXW8, FCSK, FHOD1, FKBP11, FMNL1, FMNL2, FOSL1, FOXN2, FOXRED1, FUS, FZD4, GAB2, GALNT12, GAS6, GCFC2, GEMIN7, GEMIN8, GGCX, GLIPR1, GLS, GNAS, GNL3, GNPDA1, GOLGA3, GPATCH11, GPD1L, GPSM1, GPSM2, GPX3, GRK6, GSAP, GSN, H6PD, HACD4, HAVCR1, HDAC8, HERC6, HEXIM2, HID1, HIP1R, HLCS, HMGN3, HNF1A, HNF4A, HNRNPA3, HNRNPDL, HNRNPL, HR, HSD3B7, HYOU1, IDH1, IFI6, IFT140, ING3, INPP5B, IQCB1, IQSEC1, IRF9, ISG15, ITPR1, ITSN1, JADE1, JAK2, JMY, KAT5, KDM4B, KIAA0319L, KIAA1549L, KIF12, KIF1B, KIF7, KIF9, KIRREL3, KIZ, KLHL36, KNTC1, KYAT3, L3HYPDH, L3MBTL3, LETM1, LGALS8, LGSN, LPGAT1, LRCH3, LRRC1, LRRC37B, LRRC45, LRTOMT, LSR, LTBP4, LTN1, LYST, MACROD1, MACROH2A1, MAFF, MAGI3, MALT1, MAMDC4, MAN1B1, MAN2B2, MAP3K8, MAP7D2, MAST3, MBNL1, MCEE, MCTP1, MDGA1, MECR, MED15, MED24, MELTF, METTL21A, MFAP3, MGAT5B, MIA3, MIB2, MICAL3, MIPEP, MON1B, MORF4L2, MRE11, MRNIP, MTHFSD, MTMR14, MUC5B, MYEF2, MYO5A, MYO6, NAB1, NAGK, NAGLU, NAIF1, NBN, NCKIPSD, NDRG4, NEBL, NECAB2, NEMP1, NFKB2, NFKBIB, NFKBIZ, NGEF, NICN1, NID2, NME6, NOD1, NOSTRIN, NR1D1, NRF1, NRP2, NUDCD3, OCRL, ODF2L, OGA, OIP5, ORC6, OSBPL5, P4HA3, PAPLN, PARD3, PARP14, PARP9, PCGF3, PCNT, PCOLCE2, PDCD6IP, PDE7A, PDGFA, PEX1, PEX6, PGPEP1, PGS1, PHACTR2, PHF10, PHKB, PHPT1, PIAS2, PIEZO1, PIGF, PIK3R3, PKP2, PLCB4, PLEKHH3, PLOD3, PLPP5, POC1B, POLG, POLG2, POLR1G, PPIE, PPM1A, PRDM10, PRDM15, PRKAR1B, PRKCSH, PRR14L, PRSS23, PSMC6, PSPC1, PTGR2, PTPN1, PTPRS, PYCR1, PYROXD2, QKI, R3HCC1, R3HDM1, RAB28, RAD54L, RAET1G, RBCK1, RBM39, RBM6, RBMX, RCC1, RCOR3, RDH13, REPIN1, REV3L, RFXANK, RHOBTB2, RHOT1, RIGI, RILPL1, RNF123, ROBO1, RPH3AL, RPL12, RPL22L1, RPUSD3, RRM2B, SAMD4B, SAR1A, SAT1, SBF2, SCMH1, SEC31A, SELENOO, SEMA3A, SEMA4G, SERPINB6, SF1, SHPRH, SIRT2, SIX5, SLBP, SLC12A7, SLC22A5, SLC23A1, SLC24A1, SLC25A3, SLC25A4, SLC29A2, SLC30A4, SLC35G2, SLX4IP, SMC5, SMYD5, SNPH, SNRPA1, SNTA1, SORBS3, SP100, SPAG9, SPART, SPG7, SPSB3, SREBF1, SRGAP1, SRRM1, SRSF11, SRSF3, SRSF6, SRSF7, SS18, SSR4, ST3GAL5, ST7L, STARD4, STIM2, STK32C, STRADA, STRN3, STXBP1, SUN2, SUV39H2, TAB1, TAF1D, TAPBPL, TBC1D2, TBC1D23, TCF7, TEAD3, TECPR1, TEX9, TFIP11, TGOLN2, THEM6, THUMPD3, TICRR, TIPE1, TJP3, TM9SF1, TMEM116, TMEM132A, TMEM156, TMEM165, TMEM168, TMEM218, TMEM259, TMEM39A, TMEM9B, TNFRSF10A, TOM1L1, TOP6BL, TP53BP1, TPD52L2, TPM1, TRA2A, TRADD, TRAF2, TRAPPC12, TRIM11, TRIM14, TRIM5, TRMT10B, TROAP, TRPC1, TRPM7, TSC1, TSPAN4, TUB, TUBG2, TUSC3, TXNRD2, U2SURP, UBA1, UBE2I, UHRF1, UNC13D, UNG, UNK, USP40, USP48, USP54, VAMP1, VPS13C, VPS37B, VPS9D1, VSTM2L, WDFY1, WDR55, WDR6, WDR90, WWP2, XPO4, XRCC3, XYLT2, YPEL5, ZC3H12A, ZC3HAV1, ZDHHC7, ZFAND1, ZFYVE26, ZMYM5, ZNF180, ZNF276, ZNF280C, ZNF431, ZNF524, ZNF529, ZNF652, ZNF710, ZNF76, ZNG1B, ZNG1E, ZP3
Column: ppat.1005841.s008.xlsx-PIR-Unnamed_1
Caption: and 858 events at 24 and 36 hours post-infection, respectively (Fig 8B, S2 and **S3**)  Data of splicing events altered during DENV infection at 36 hpi.Filtered differential bins according FDR (False Discovery Rate) and delta PSI/PIR (Percentage of Exon Inclusion/ Percentage of Intron Retention) metric(XLSX)  Click here for additional data file

Genes (82): ACOT7, AGAP3, ANKRD30A, ARHGEF28, ASS1, AZI2, BABAM1, CIRBP, CLCN3, CLSTN1, CSNK1A1, DDIT3, ECT2, EDF1, EML2, ENAH, ENOSF1, EPHB2, ERCC1, FANCA, FARSB, FKBP10, FKBP14, FLNB, FSAF1, GNL3, GOLM2, HDLBP, HNRNPDL, HPCAL1, HRAS, HSPA14, HYOU1, IDS, LGALS8, LRR1, MAP2K7, MBNL1, MIDEAS, MLPH, MTMR14, MYO6, NAB1, NASP, NCOA7, NEDD4L, NFE2L1, NRP2, PARP9, PCNT, PDCD2, PEX5, PHLDB2, PIGF, PLEC, POPDC3, PPFIBP1, PPIA, PYCR1, RABGGTB, RBBP8, RBM39, RGS3, RHBDD2, RPAIN, SAMD4A, SAT1, SENP1, SIX5, SMPD4, SRSF6, SS18, THYN1, TJP1, TRNAU1AP, TUBE1, UPP1, VEZT, WARS1, YIF1B, ZNF207, ZNG1E
Column: ppat.1005841.s008.xlsx-PSI-Gene_Symbol

Genes (302): ABI1, ACCS, ACO1, ACP2, ADAM23, ADGRA2, ADPGK, AGAP3, AGBL5, ALDH6A1, ALPK2, ANKMY1, AP5Z1, APOL2, ARHGAP26, ARRDC1, ARRDC2, ASAP2, ATP11C, ATXN7L1, B3GAT3, BBIP1, BBOF1, BCAM, BCAR1, BCAS3, BMP8A, BORCS8-MEF2B, C14orf93, C1QTNF1, C3, CA12, CALD1, CAMK1, CAMTA2, CANT1, CASK, CBLB, CCDC92, CD151, CDKN2C, CEP63, CLBA1, CNOT12, CNTLN, COL12A1, COL4A5, COL4A6, COQ6, CPM, CPNE1, CRELD1, CTSH, CXCL2, CYP4F3, DCAKD, DDHD1, DDIT3, DDX17, DDX55, DDX60L, DENND3, DHX34, DHX57, DIP2A, DMKN, DMTF1, DNHD1, DNM1L, DNMT3A, DOP1A, DPYSL4, DTX2, DUSP16, DYRK1B, EEF1D, EFCAB10, EIF4G1, ENOSF1, EPB41, EPB41L4A, EXOC3, FAAP24, FAM13B, FBF1, FBXL6, FBXW5, FCSK, FHOD1, FKBP11, FN3K, FOXRED1, FST, FYB1, FZD4, GLI2, GNL3, GOLGA3, GPX3, GSDME, GTPBP10, GTPBP2, HAPLN3, HAVCR1, HDAC7, HERC5, HERC6, HGSNAT, HIP1R, HMGN1, HNRNPDL, HOXB8, HOXB9, HR, HSPA12A, HYOU1, IDH1, IDUA, IFNGR2, IGHMBP2, IGSF11, IL18, IMPACT, IQCB1, ITGB3BP, ITSN1, KAT2A, KCNG1, KDM3B, KDM4B, KIAA1217, KIF7, KIZ, KLC1, KRI1, L3HYPDH, LEPR, LRRC46, LTBP4, LUC7L, LYST, MAFF, MAN2C1, MANBA, MBNL1, MCAM, MCTP1, MFSD8, MGAT4B, MIPEP, MLKL, MLLT10, MLLT6, MORC2, MORF4L2, MTCL3, MTERF2, MYADM, MYORG, N4BP2L2, NAA25, NADK2, NDOR1, NDRG4, NDUFAF5, NGEF, NOSTRIN, NPIPB15, NPLOC4, NUDCD3, OAZ2, OGA, P3H4, PAM, PAPLN, PARP12, PARP14, PAXIP1, PCGF3, PDE7A, PDSS1, PEX3, PGS1, PHF11, PIEZO1, PKNOX1, PLCG1, PLCG2, PLPP5, POC1B, POLG, POLI, PPP6R2, PRAME, PREPL, PTPRU, PTRH2, PYCR1, RAD9A, RASSF7, RBCK1, RBM39, RBM6, RCC1, RDH13, RDM1, RECK, RECQL5, REPIN1, RHBDD2, RHOBTB2, RNF123, RPAIN, RSRP1, RTTN, SAFB2, SAMD4B, SAT1, SCN8A, SEC31A, SEC61A2, SGK2, SHTN1, SLC1A4, SLC24A1, SLC25A16, SLC25A46, SLC7A6, SLFN13, SMG9, SMYD5, SNRNP35, SP100, SPAG9, SPART, SPG7, SREBF1, SRGAP1, SRSF11, SS18, SS18L1, STK17B, STK25, STRA6, SUN2, SYNCRIP, SZT2, TAF11, TAF6, TBCCD1, TCHP, TECPR1, TEX10, TEX9, TGOLN2, THSD7A, TIMD4, TIPE1, TM2D2, TM9SF1, TMEM165, TMEM168, TMEM170A, TMEM50B, TMEM67, TOM1L2, TRA2A, TRAF2, TRAPPC12, TRIM11, TRIM21, TRIM56, TRIM66, TRMT13, TRMT61B, TRPM7, TUG1, TUT1, U2SURP, UBA6, UBE2I, UBE2J2, ULK1, UPP1, VPS13C, VPS37B, WASHC2C, WDR6, WRAP73, WWP2, XRCC3, YIF1A, ZBTB20, ZMYND8, ZNF236, ZNF248, ZNF276, ZNF573, ZNF644, ZNF704, ZNF740, ZRANB3
Column: ppat.1005841.s007.xlsx-PIR-Unnamed_1
Caption: in 451 and 858 events at 24 and 36 hours post-infection, respectively (Fig 8B, **S2**)  Data of splicing events altered during DENV infection at 24 hpi.Filtered differential bins according FDR (False Discovery Rate) and delta PSI/PIR (Percentage of Exon Inclusion/ Percentage of Intron Retention) metric(XLSX)  Click here for additional data file

Genes (45): ANKRD30A, ASL, CCDC59, CLCN3, CTBS, DTX2, ECT2, ENOSF1, ERP29, FKBP14, FSAF1, GNL3, HDLBP, HNRNPDL, HNRNPH3, HYOU1, LRRC24, MRPS34, MTIF2, MYBL1, NCBP2, PCNT, POPDC3, PPIA, PYCR1, RBM39, RPAIN, RPGRIP1L, SAT1, SMPD4, SPAG9, SRP9, SRSF2, SRSF6, TACC1, TCF25, TIMM8B, TNPO1, TRIP12, UQCRH, WARS1, YIF1B, ZC3H4, ZGPAT, ZNF638
Column: ppat.1005841.s007.xlsx-PSI-Gene_Symbol

Paper: PMC5004807
